Paper: PMC12500986
Gene lists read by software from the paper's tables and supplementary files (Rummagene). Names were converted to human gene symbols, whatever the organism studied; row order is not kept.

Column: 41419_2025_Article_7982.nxml-Table_2-Gene_Name
Genes (11): CYP2D6, HLA-A, HLA-B, IFNGR1, KDM5A, KMT2D, MDC1, NCOR1, PIK3CA, USP8, ZFHX3

Column: 41419_2025_Article_7982.nxml-Table_3-Gene_Name
Genes (6): CD79A, HLA-A, HLA-B, HLA-C, KRAS, MET
